Source: Rummagene, which extracts columns of genes from supplementary tables. Genes are given as human symbols even where the study used another organism, and not in the table's order.

Genes (5): CYP2C19, CYP2C9, CYP2D6, CYP3A5, SLCO1B1
Column: 12877_2024_5471_MOESM1_ESM.docx-0-Table_S1_Drug-gene_interaction-based_metabolic_phenotypes_for_each_drug_involved_in_the_cohort_1; 12877_2024_5471_MOESM1_ESM.docx-2-Gene; 12877_2024_5471_MOESM1_ESM.docx-3-Table_S4_Pharmacogenetic_phenotype_frequencies_of_the_cohort; 12877_2024_5471_MOESM1_ESM.docx-4-Table_S5_Pharmacogenetic_recommendations_frequencies_for_drugs_associated_with_DGIs

Paper: PMC11515805
